Paper: PMC12643534 (part 2 of 2)
Source: Rummagene, which extracts columns of genes from supplementary tables. Genes are given as human symbols even where the study used another organism, and not in the table's order.

Column: jciinsight-10-184041-s251.xlsx-HIPPOCAMPUS_RAW-Unnamed_0
Genes (2045): TRIM2 SRPRA CSTF3 DHDH PDE2A PTPRD PACS2 NCALD SMPDL3A GSTM5 MCAT GRIK3 HTT ATP5F1E NPY CDK17 IDS TBCB DNAI1 HGS SNRPD1 ANXA5 RBM3 PSD PSMD1 SYNE1 DMXL2 PGBD5 SMDT1 CALR FXYD6 ENSA CUL2 SNX12 HECW2 STRAP CNTN2 BEND7 LYNX1 NEDD8 ARL8A UBA1 ACTN4 KCTD4 SELENOT SLC44A2 ACOX1 GRID2 EDC3 GRIN1 STK25 SMIM1 PRRT1 CCN6 ZDBF2 EPS15 ERMP1 NUBPL PPM1E BCR NLGN2 HK1 MECP2 CPLX2 MON2 COX7B H2AZ2 HCCS GNAZ ENPP6 TSC2 HCN1 SENP6 HSD17B10 BCAP29 SYNPO EPN3 PLK4 OSBP EIF3K RAB3B SNX2 L1CAM NOMO1 TIMM9 HIP1R GFRA2 AQP4 RCN2 PLCL1 USO1 NCAM2 SMAP2 TTYH1 VPS53 BCAP31 NCDN GPD2 EPHB3 WDR13 TNPO3 SYT7 SNX5 LRP1B COX7C TOM1 DTX3 KCNB1 UBE2K ARF6 HCN2 SMAP1 ZFP69 VPS18 ARL6 UFC1 UBL4A BRAF SYN2 MOG THEM6 NLGN3 CISD3 ARL15 REEP5 FCSK PTPRJ GPX4 APLP2 NPM1 DDB1 XPO7 AGK ABCF2 RRAGC TMED9 LGI1 PISD CPNE2 TRA2B SNRPA EXOC4 ABCE1 BCAS3 VAMP2 SFXN1 EEF1G SNX3 OXA1L ERO1B SMC3 SUOX PFDN1 SCN8A ARPC2 HACD2 MFN2 FARP1 CHD6 DIP2A SCN1B IGFBP6 TPM3 HACL2 GALC CD81 ARFGEF2 SPTA1 LYRM4 APOBEC3H COPG2 CLPP HMGN2 LUC7L ARAF DCAF7 CCDC88C ARMC6 MECR CERS1 KRT8 TOP2B ARF1 EIF3H CSDC2 NWD2 CSNK2B TXNL1 MTFP1 VPS45 RCN1 WASF1 NDE1 FKBP5 HM13 MTMR9 PPP1R12A EIF3C TESC SHOC2 CDC42EP4 RNPS1 MAP1S RYR3 IGBP1 DNPEP GMPPB EPHB6 FAF2 USH1G WIPI2 AP2A2 MARF1 PDE1B FXR1 DRP2 ETHE1 REV1 GSTK1 SDC4 NF1 ISCA1 PMPCB SDHA LGMN XPO1 H1-0 ENY2 LY6H ITIH4 AIP SYN3 ICAM5 SYNRG RGL3 DGKZ PIN1 PPID FUT9 ARL1 TIPRL PARL ABCD2 VAPA VDAC3 PPP1R2 UBE3C HMGB1 GNS BUB3 UBE3A CYP21A2 OS9 APLP1 DUS3L BRSK2 OXR1 LXN EXOC3 TOMM6 EIF3E LDHA MT-CYB PLCH1 SRPK2 FERMT3 SLC44A1 TUSC3 H2AX SRSF7 WDR54 FADS2 SV2A ADRM1 PCCA DLG2 BOLA2 CSE1L BROX RCAN1 PMM1 MYL1 PSMD2 PFDN2 GRM2 DTD1 MCMBP PHAF1 SCFD1 RLBP1 ASAH1 FAS AGAP2 LMAN1 VCL MCCC2 ELOB NUDT5 CMTR1 SPCS2 PLD3 USP9X PPIB CNOT7 PHGDH MT-ATP8 KIF4A NELL2 PNKD EXOC8 WIPF2 MAPT SORBS3 WFS1 ATP5ME ABHD6 GDPD1 BNIP3 RAB12 NOL3 FKBP8 CD46 POLR2L TMCO1 SGO2 POLR2A P4HB CNNM1 PDE4D COPB1 RP2 TKT TAMM41 PTGDS PON2 PTPRF AIFM1 SPRY4 WIPF3 PCCB PPP4R4 CUL5 ATP5PO DDAH2 TACC1 CIRBP OCA2 MYL6 DLD PCP4 RRAS MTPAP ATXN2 TAOK2 CYLD PRRT3 RTRAF U2AF2 OLFM1 PTGR3 SNTA1 RACK1 PLCB1 SNX27 RAP1A HECW1 COTL1 EMC3 CPNE1 KPNB1 GDE1 SYN1 LSM8 ROBO2 RAB9B FBLN5 SYVN1 SCO1 AP1B1 MGST3 CBX3 CLCN7 RPN1 STIM2 GCDH MPP3 RBBP7 KSR1 GPR37 STX6 SRSF1 NMT1 SYT2 CELF2 RAB4B PTGES2 HERC4 GLOD4 KIF1C PRKRA HYPK MYO6 EHBP1 GNAT2 EPPK1 CCDC6 COPS6 PPP2R1A CSDE1 PAK5 SSBP1 NEFH SAR1B AGAP3 COPZ1 NEFM SHFL WNK1 HEBP1 MAIP1 LIAS CCM2 MINK1 CLIC6 TBCK LAT2 NME1 MPP2 DCAKD TTPAL GPC1 TJP2 GNA11 RAB1B DMWD NRP2 MLST8 LMNB2 UQCR11 CYCS CPLX1 PSMD7 SNRPD3 PPP6R2 TBL2 UBA3 ACOT7 ECSIT LSAMP MAP6 EPB41 TSR2 RAB13 FYN YIPF3 FAIM2 EMC7 AIFM3 CAP1 NAA25 RIMS1 BANF1 MSRA STT3B RTF1 KLC2 TTC19 MTMR1 KIF3B GNAI1 ALDOA SLC30A1 PUF60 MOBP RAP2C DDX3Y VTI1A CERS6 GPC4 ALDOC CBR1 MTCH1 CLIC4 PDE4A RAB8A EXTL2 SLTM CALB1 PPIA ANXA2 ODR4 MYO15A RGS6 TNK1 SIRPA G3BP2 GRIA4 RPL14 FRY SCOC ABCB7 PDK1 OGA RAP2A CAP2 UFL1 AP3S1 EIPR1 SNX30 MTCL3 PRDX4 VPS35 CLMN HTRA2 LMAN2 TAF6L CAND1 UBL3 ASAP1 HMGN3 FBXO2 OSCP1 AP3M2 SNX4 FNIP1 PARM1 NME2 SYNC NAAA RFTN2 DCTN6 PDIA4 FBXO41 SMPD1 CSN2 CUTA EMB CPT1A SNW1 AGAP1 ADPRH ACOT1 ACADS SF3B3 SHPRH AP3D1 GFOD1 NEFL SNX18 NUMBL STMN4 KIF27 NYAP2 CYB5B FBXO7 CPPED1 PSMD5 SKIC8 ROCK2 SAR1A PLP2 MOB4 HYOU1 TLN2 MACF1 MARK3 POLDIP3 CNPY4 SARNP ACADM HAX1 KCNC3 FDPS KCNQ2 NDRG2 DCTN5 CSMD3 GRK6 RTN4 TROAP BTAF1 IDH3A ERVMER34-1 EIF3M PHPT1 AMER2 ADCY5 ACE DHRS1 ARPC4 EIF3G RGS12 TPBG LMNB1 UCHL5 SQOR VAT1 ABCG2 HARS1 FMNL2 ERP44 ELMO2 NCKAP1 CDC42BPB GPHN TFAM PIGS CNN3 PREB EMC8 HDDC2 CPNE7 ATG3 SYT12 VPS11 NPTXR P2RY12 PAK3 ISCU MYO1F TPPP WDR44 IBTK TBCD CSN3 RBM25 PTBP2 RAB3A IDI1 NLGN1 TRIM3 MLLT11 TNPO2 MCUR1 PAM16 CLIP1 PFDN6 EIF3L ARPC5 PLLP DGKI DOC2A CNDP2 VGF CAMKV GNA13 UQCC2 RRAGA EFNB3 PIR ACSL6 CPNE9 GSTA4 YIF1B THOP1 MTOR MEAK7 DGKH WDR26 ACAD9 BSN ADD1 ERBIN C1QBP EPHB2 NFS1 ALDH2 RBM8A MT-CO2 TIAM2 CLPX UXS1 NPLOC4 EEF2 DGKQ LSM4 RGS14 ACSL3 CDS2 CLSTN2 MYDGF CLCN4 HNRNPU PRPF19 RWDD1 LRRC7 HDAC5 FLOT2 ACY1 ALG2 OCRL GPM6B DPY30 APOA1 LARP1 TPR LIN7A UBXN1 YIPF5 COQ9 PPM1F PTK2 ILDR2 HNRNPL MATK TPD52L1 CR1L CRYAB GMFB ANXA11 ACAA1 CELF4 PSMD9 ITPR1 NGEF SBF1 KCND2 COQ8A PTCD3 GNAQ WNK2 ATP5PD TNIK CADM1 MTDH DCLK2 VAPB ANXA7 CETN2 PEBP1 PIGK SIK3 RGS7 NUDT3 EIF3B AP2B1 ADD2 DCUN1D1 EEF1D BLMH GNAI2 SYPL1 AP3S2 NSDHL LASP1 ACYP2 ACTN3 OBSCN SACM1L GPX1 SAMM50 SH2B1 ILF2 GGA3 C6orf58 DDAH1 ACYP1 RTCB RALY ARMC1 KTN1 TIMM50 IL19 GMDS RFC1 OPA3 PRDX6 TFRC PTPRE PDIA3 GCN1 UPF1 FLNA CELF1 MIF SRP68 MTCH2 HYDIN MYEF2 SMC4 TEX12 C1QA DGAT1 ACAD8 NAB2 VPS4A STX1A CRYL1 HDHD3 PTK2B CALM1 HCFC1 CMC1 RBP1 NCAM1 CD47 FSD1 CORO7 S100B PACS1 ACTB STX12 TPP2 CADM3 HMOX2 GRM3 OSTF1 SKOR1 AGFG1 DCTN3 ELAVL1 INF2 DAD1 ESYT2 BCAT1 FMR1 SGSM1 MTPN UBA5 RHOG SLC43A2 SNRPD2 UCHL1 TTC9B DHX9 FAHD1 TNPO1 TMCC2 CLSTN3 BRCC3 BCAT2 TMUB1 ZER1 VPS29 BMPR2 PLCD1 RAB8B ENAH CKAP4 HMGN1 MMGT1 ALDH18A1 BAX RAP1GDS1 PDK2 FAAH PRDX1 NT5C EHD1 KIF5B ELP2 SCG3 RIC8A ACSL1 MARK2 BPNT1 SFXN5 SFXN3 PLS3 PZP CENPV PCBP2 H2AC25 HINT2 MTMR2 CMPK2 RRBP1 COPE DCPH1 MOGS BAG5 ABL2 PDZD8 EDF1 STK24 SPECC1 ZMPSTE24 ANLN POLR3F FXR2 COPB2 NEDD4 CCSAP A1CF PRMT1 PANK4 IMPA1 SPAG9 WDR48 ARPC3 SRC REPS2 FABP7 PSMD3 PGM3 GOLM2 MAT2B CTBP1 PTPA NR1H4 SRSF4 AVL9 CKLF C12orf57 COX5B ACACA MBOAT7 KCNQ5 STX16 NAGK STAU1 NIT1 TIAL1 MYH9 TF CCDC51 DPP9 GSTP1 MT3 RMND1 STT3A SUMO2 MOCS3 CNTN1 TTYH3 GGPS1 ARRB1 BCAS1 RAP1B ATP4A AKT3 HNRNPF CNP BSDC1 EIF3A AP1G1 CCAR1 ISCA2 NAMPT HEXB TMED2 PREX1 RAB3D CLPB CHKB PPM1H MADD IPO4 PDP1 KHSRP HMGA1 PI4KA ABCD3 DLG4 TPRKB GAK FAT4 EMC1 RAB18 PPOX HDAC2 CAAP1 REPS1 SLC24A2 MICU3 PIGT TMX1 RBX1 ATOX1 SYT17 RAB31 OXSR1 SNPH UBE2M ACTN1 SAFB NUDT9 TACO1 MUTYH WBP2 CBS FCHO1 PDXK DDX1 EFR3A TIMM22 TMX4 NONO MICOS13 HTRA1 NRP1 PLCG1 OLFM3 COPS5 GMPR ARL8B MBNL2 VAMP4 LACTB UQCRC2 MLEC SCN2B DDX5 AGFG2 WBP1 CADM2 CAPS2 PTMS ATCAY WDFY3 NCOA5 AKNA TRPM2 DDC PREP PRG4 MTAP PHB2 ERH EXOC2 LZIC OPLAH ATG5 PDE6D FNBP1 TPD52 CZIB RASA3 CLSTN1 ITGAM CMBL STIM1 STRN3 GFAP DCTN1 SNX6 NDRG4 RAB15 RPN2 STAU2 IPO9 TRIP12 CHID1 VPS25 RAB3C FGF12 PTPRS AP3M1 BPHL LSM12 SCN9A RBM14 GATM GET4 ADAD2 TMOD1 MTX1 LAMP1 HNRNPM MAGI2 G3BP1 ABHD3 JAM3 SLC32A1 MYCN AIMP1 ADCK1 GTF2I RSRC2 OXSM UGT8 MANF SLC30A9 NPTX1 VAMP1 ACOT2 ANK3 COPS4 IRGQ NTNG1 TRIO VPS51 APBA1 ACSF2 CNTFR NRCAM ABCA2 PRPS1 PPIF MTX2 PPP1CB GATC AP2M1 WDR45B COQ7 DLG3 MPV17 VPS41 MAL2 FDX1 CD34 TYRP1 MPC1 GRSF1 VWA8 EFNB1 ARSB ATAD1 RAB7A RHOC DDI2 FRMD6 PPP1CA GRIK4 ERO1A MIA2 UQCRH CMC2 EWSR1 ATP9B APOO KANK2 SRSF2 OAT AP2A1 GRM4 RGS10 CALU KCNC2 PEPD SDHB UBXN6 CPLX3 NCF1 TOMM34 NFU1 CLU OTUB1 PRDX2 UQCRB EMC2 ECPAS PPM1L CHTOP PARK7 AIMP2 PCNP CNPY3 CARM1 TTC7B NPTN ITM2B RIN1 PPME1 TSC1 ABCB6 RTCA TMOD2 ITSN1 UBE4A KIFBP CPNE3 TANC2 PALM2AKAP2 CAB39 PDCD5 CYRIA ABCC9 THY1 REEP2 MRTFB AKAP5 UCK1 DBNL KIT TTC16 DRG1 DDX6 NFASC DDX42 EFHD2 PRRC1 HINT3 COPS8 NOS1 BASP1 GCAT NMT2 CDIP1 CD82 ANK2 HPCA FMN2 CDS1 NOP58 PGK2 TOMM20 SYT5 RYR2 TMX3 GPM6A SKP1 KCNH1 SCFD2 CPSF7 STX4 CDC5L SRSF3 HAGH PLCH2 PMM2 RDH14 PABPN1 TAOK1 TRAP1 SMS CAGE1 MAP2 MAPK8IP3 GGT7 RGS11 ITM2C TIMM44 TTC3 BDH1 WDR37 ACSF3 PARP1 CDV3 MGLL NCLN ETFB GHITM SET RAF1 NEURL1 RHEB WDR47 EPHA4 CISD1 GSTM1 CDC37 AJM1 GAMT VAC14 SLC30A3 CUL3 MCU RDH11 ABI2 DNM2 ARL6IP5 MIPEP PLPP1 RAB21 CDC42 CBLN4 NOVA2 COX20 KDM4A TPP1 RELL2 PRRT2 WDR7 ARSA EXOG OMG CHMP6 KGD4 TPM4 CLIC1 EXOC7 PHF24 GRM5 CRK EHD4 IDE SLC25A32 VCAN CDKL5 PKP4 ASPH MYO5A ACTN2 LMBRD1 SETD7 AMPD3 MT-CO3 SYT3 PPP5C ATP6AP2 VPS16 SYNJ2 MIGA2 DNM1L VDAC1 MUL1 PLIN3 PAQR9 HINT1 EHD3 RAB35 SRA1 UBE2O SLMAP MATR3 PUM1 COPA MYH14 STMN3 CDK14 COQ5 FSCN1 TMEM35A ACAT1 CRTC1 IRGM TPBGL ANXA4 CD9 COQ3 MARK4 SDF2 DRC9 LHPP SLF1 CSPG5 PSMD6 SULT4A1 ABCB9 IGSF8 PHB1 GSX1 TIMM29 FN3K GLRX5 SUPV3L1 QDPR TIGAR PABPC1 SEZ6 JPH4 LIN7C PEA15 RBL2 SELENOM NUTF2 LAMP2 HKDC1 PTH2 ATP6V1D NISCH FHIT ABI1 STUB1 UFD1 CKAP5 GSTO1 GGA1 DECR1 CISD2 POLR1F C1QC PYGB HEXA RHOA MARK1 GRIA3 PSD3 FKBP2 FABP5 MCTS1 VDAC2 BIN2 SYNPR PURB CBR4 PLPP3 FIS1 CYRIB KCND3 RRP12 EIF3I API5 HMGCL NRBP2 RNF14 MMS19 MPC2 KCNA1 AHCY RBM41 RAB24 HSDL2 EEF1B2 DMAC2L CLIP2 TUSC2 RTN3 ADK GSK3A TBCC PAFAH1B1 PEF1 ZYX NSG2 ADAD1 PEX5L STAM EXOC1 VCAM1 CHP1 NUDT21 TBCEL RAB14 FIBP DMXL1 APOE DOCK9 GDAP2 SCYL1 SLC24A3 TMX2 ASNS RBM15 CELF6 PDIA6 GCSH RAC1 ALMS1 ANXA3 CSRP1 ACSL4 BIN1 AAMDC MAP1A RAC3 DCTN4 ARCN1 SCRG1 PYCR2 RO60 ARL3 TPD52L2 AAK1 COMT DHX30 SPTBN1 KCNA2 PCSK2 ZFYVE19 SVIP GSTZ1 AIDA HOGA1 DGKB MBP VPS52 TIMM23 CLYBL HID1 VTI1B LSM3 APBB1 ANK1 PSPC1 PALS2 MDGA2 VAT1L TCEA1 ATP6V0C FUS AP3B2 STX5 KALRN COX5A DPP7 AACS PYGM PPT1 NBEA RBBP9 ANXA6 EHD2 SND1 APOA2 ACOT9 KCNJ3 MTMR6 CCNY RADIL DIP2B LYRM7 NTRK3 DNA2 CNTN4 ABCA7 NINL CYTH3 PSME3 CNPY2 CBL STMN1 TBCA FSD1L ARF4 CCAR2 KYAT3 RAB4A DAG1 COPG1 KIF5C GLTP PPP1R3A IVD MICU1 PTN UQCRQ HDAC6 DHCR7 PSIP1 DHX29 EPHA7 SLK TPPP3 STIP1 CRIP2 ATP5MG GRB2 BDP1 RAN HABP4 OGT SLC12A7 AP2S1 RAB2A KCTD8 SCP2 GAA CLVS1 STK16 DAAM1 SV2C CDK16 NCS1 DDX17 UBR4 GNL1 NRIP2 GNA14 DPP6 FMNL1 EPN1 CLCN5 RYR1 TRNT1 VAMP7 EIF1 COPS7A KIF3A REEP1 HSPA9 PDE1A RBM12 RAB23 MAGI1 PGAP1 PLCL2 APMAP DCX NUFIP2 DHRS7 ZWINT SPG7 SGIP1 RAB6B CNOT3 NRDC RAB5B TIA1 AP1S1 CYB5A PSMD8 GNAO1 TRAPPC14 PDPR FLOT1 DDX3X GRIA1 GPAA1 GET3 PTPRN NTM AIG1 TIMM10 HNRNPD SVOP STK39 ACLY SBDS GNAS PTPRA UFM1 SCG2 CHMP7 KMT2A NTRK2 DGKG TMED4 SNX1 RALB KIAA1217 CPNE6 MYO16 RAB6A VPS50 SPCS1 RHOT2 MLF2 KRR1 PCBP1 KIF5A ETFA RGS17 AMPH CDK5 PLEC MPP4 PRAF2 NEO1 PURG RBBP4 PADI2 WDR1 CYBC1 SON PGK1 FGF1 ATRN SLC25A10 SGTA EIF3D PAK1 CROCC MSI2 PALM CNR1 KCNJ6 PSME2 CTSA CCDC88A CPT2 HSDL1 GSK3B STUM STX1B GANAB NEGR1 AGO2 OLA1 ROGDI PTMA FXYD1 PGM1 ASAP2 PHF5A LIN7B CCPG1 ATP9A ILF3 ECI1 MFF TOMM40 NUDC ATG7 LETM1 SEC13 LMNA STAG3 B3GALT4 CADM4 TSPAN2 CNTLN KRT7 VSX2 GFM1 STRN SRR WBP11 TSN ARF5 CLINT1 RSU1 RTTN ADCY2 TRIM28 TDRKH RMC1 HIP1 PFDN5 BAG6 CNNM2 SV2B ACTC1 NDRG3 GRIK5 PROM1 RHOB DLG1 THEM4 ERP29 EFR3B PPP1R13B DRG2 RAB5C UCHL3 CHMP3 GSTM4 CPNE4 WASF3 CDH11 VMP1 MYO1D MCAM PAK2 GNAI3 FKBP4 GNAL RRAS2 PDK3 UBE3B STK11 RAB9A GALK1 GOSR1 GNAT3 ALCAM ELP1 PNPO CRKL AHSG HADHB RRP1 MPI ABCF1 VPS28 FAM3C RABL6 ASTN1 DHRS4 SARM1 UBE2N NDRG1 ADPGK LDHB RAB2B TXNRD1 MRS2 TPRG1L DHX15 PGAM1 KCNA3 HSBP1 GRM1 SEC63 RGS20 UQCRC1 NPC1 BRSK1 EVL SF3A2 OLFM2 RALA ELMO1 YKT6 PURA ASPA CCT6A TOMM22 TLN1 ITPKA GMPR2 AMER3 RER1 KDSR GNB5 MLC1 RAB5A POLR3B MIGA1 ICA1 COQ6 EHMT1 ECI2 KIF2A HNRNPK DAAM2 ACBD5 LRP1 SLC1A4 AP1M1 NIN ASPNAT ITPR2 TWF1 RUFY3 NRBP1 STX7 ARPIN HSPB8 ATP6V0A1 OPA1 GLDC EIF2A GID8 CPNE5 NLRX1 SYK ACBD6 RAP2B PDCD6 GIPC1 UQCR10 RELN RIDA NUCB2 DOCK3 SYNJ1 SF3B1 PYGL TMA7 PKD2 DMAC1 PPM1A HDGF PAIP1 GRM7 COASY RTL9 DDHD2 TPT1 IPO7 PRDX3 FHL1 RAB10 PGP NUCB1 ANKH RAE1 MAP1B SYT1 SARDH HDHD2 TRIM9 RNF11 NSF PEX14 TIMM8B TUFM NT5M CRYM TPM1 TWF2 KIF1A GDAP1 DPP10 PSME1 NIT2 DTNA SCRN1 GLRX3 PIANP CPEB2 GIT1 VBP1 ERC2 EPN2 SNAP91 BLVRB HIGD2A GPSM1 EFL1 ADCY9 FXYD7 SFPQ DDOST ADCY1 HOOK3 DENR GPD1L RGS7BP C1QB TAPT1 ABHD4 PCBP3 FANCI MYH10 MAST1 DCTN2 PCLO QKI RAB1A NRN1 CPSF6 KIFAP3 APEH DPP3 EEA1 PA2G4 SCN2A IST1 GRIA2 GAS7 AQP1 EPDR1 NEBL RPTOR EIF3F MOB2 PIGU CHMP5 ATP5PF PTGR2 CUL1 HPRT1 CHGB MAP4 TENM4 MAG DOCK4 COA3 HACD3 PRDX5 CYGB MT-CO1 IPO5 SCRN3 SYNE2 NCAN ECH1 UAP1 EEF1A1 TTC9 NOP56 SCYL2 TRPV2 TIMM13 EPHA3 CBR3 SRPRB BPNT2 ABR ACTG1 RMDN3 CUL4A TRIR CLCN6 KIF1B RTN1 AHSA1 CDC42BPA UFSP2 ACAP2 FUBP1 VTA1 TOMM7 DOCK6 PTPRG MCEE HACE1 AMPD2 CDK18 SRRM1 SCN1A STX8 BRK1 MYADM HADHA U2AF1 PGAM5 SCAI GRHPR TSNAX DGUOK TSFM BOLA1 SPAG1 CNOT2 TDRP NCK2 DNMT1 NCEH1 LGI3 AMD1 EMC4 ALDH5A1 STRN4 HNRNPC RHOT1 EMD SULT1A1 MCCC1 ATXN10 LMTK3 CAMLG ITPA PRPS2 TECR HUWE1 DCLK1 EXOC5 SURF4 NEMF FMNL3 PRR7 SGTB HIBCH G6PD PSMD4 CDIPT MYH11 KRT85 CAPZB KLC1 WASL DGKE SLIRP DNAI7 ACADL MYCBP MESD FKBP3 CALB2 KCNA4 ELOC PDPK1 GRIK2 RTKN RELCH ATP6V1F CPT1C EPHB1 COX6C CNOT1 ADH5
